Source: Rummagene, which extracts columns of genes from supplementary tables. Genes are given as human symbols even where the study used another organism, and not in the table's order.

Genes (5): PTPRT, TERT, TP53, SMARCA4, KMT2D
Column: CAS-9999-0-s001.docx-0-Candidate_gene_mutation; CAS-9999-0-s001.docx-1-Candidate_gene_mutation

Paper: PMC13470766
